Paper: PMC9357191 (part 19 of 28)
Source: Rummagene, which extracts columns of genes from supplementary tables. Genes are given as human symbols even where the study used another organism, and not in the table's order.

Column: cir-22-0040_supplementary_tables_s1-s7_suppst1-7.xlsx-Supplementary_Table_S3-Unnamed_129
Caption: Click here for additional data file
Genes (486): SLC35D1, IBTK, COA5, MDGA2, HMGB3, GNA15, RPA1, E2F6, SBK1, PSME1, PSMB3, GPD2, ODF1, L1CAM, NDUFA9, CD14, FLNB, SSBP2, PRDM2, MTFR1L, DAPK1, UPK2, USO1, ADGRG1, DCLK2, BRD9, XKRX, CMTM8, SPR, GEM, RSRC1, UBASH3A, HIP1R, DOCK8, GBP2, COLEC12, FAAP24, CD300A, USP18, CHMP5, PLA2G4C, ATP2B1, MIPEP, EIF3C, ZNF846, GABARAPL1, AGRN, DENND1A, RNF19B, FOS, XAF1, PLXNA3, BIRC2, FAM193B, CCNA2, CFLAR, IL1R2, ULK1, PGPEP1L, DDIT4, TSPAN2, SLC22A1, TUBGCP3, MCM5, ARL6, CDC20B, FAM114A2, DGKA, ALAS1, SPAG5, PDCD4, ANKRD13D, HIC2, P2RY13, PTPN1, LRP8, AVEN, GRAP2, NARS1, IFIT1, MED6, TMPRSS15, TMED4, ZCCHC12, TIGAR, PPM1H, CDSN, RPLP2, UBL3, JARID2, EGLN3, NDUFAF4, ELAC2, DHX16, AP1S2, CPPED1, LRP10, OTUB2, RPN2, SYNJ2, CNTROB, DNAJB4, FAM117A, CRIM1, SPNS2, PDCD1, PSMC3, PJA2, C2CD2, RHOQ, IDI1, TRAPPC3, GDAP2, PCP2, TSPAN4, OTC, CAP1, XPC, RASSF8, ANTXR2, SLC2A3, MEIS3, NSFL1C, IL18R1, ATP1B3, POLR1H, SLC39A1, LAMC2, TSEN15, PITPNM1, VPS26B, EPHA1, NKPD1, TRAK2, MIDEAS, LGALS3BP, CAPN3, TLX2, PRXL2B, TMCO1, PSMC5, AURKA, PRKAB2, SNAP91, TMEM115, MRPL37, PARP15, SEC11C, BUB3, TIPRL, CCDC62, THOC2, WDR88, AHCY, CBLN4, PROCR, MTRES1, SPG21, HIP1, NINJ1, SNAPC2, TSPAN6, LRRCC1, AS3MT, TTC19, JMJD6, KIF3C, OSM, RNF167, MCL1, ERICH3, RTN4RL1, ZBTB20, POLR2B, LPGAT1, PIWIL2, DBNL, COX18, GADD45A, MRPS10, MEF2C, ZNF771, CNNM2, EQTN, SELL, GPBP1L1, C19orf81, LGALS1, AP1B1, DLGAP4, STUB1, CCR7, FASTKD4, PTGS2, GRIN2C, CHCHD6, OSBPL8, TLR7, GPATCH4, SH2D1B, SLC19A1, UBQLN4, OXCT2, SGPP2, PANX1, FYN, SELENOH, GABRR2, CCP110, DNAH17, PCDHA12, MALT1, VIRMA, CAMK1G, PAPOLA, GGACT, FAM149A, ARPC2, CHMP7, CD8B, PTTG1IP, TENT5C, SLC25A4, ZNF880, CYP2J2, ARL5A, IL1B, KLHL18, TIRAP, KLF13, HMGA1, ACP6, CCNB1IP1, CD40, HCFC2, ZMYND19, UBE3D, TRMT11, F11R, CCND2, CYP4V2, OAS1, HSD17B11, CKB, COMT, PCDHB7, NLRC5, IGHMBP2, TPST2, SUMO3, TMEM248, DNAAF10, SLAMF1, SLAMF7, GOSR2, GLUD1, NIPA2, UBE2QL1, DICER1, NDRG4, RBM43, GEMIN4, ERMN, F13A1, COPG2, EMC6, LPAR3, NXT2, OSTC, PTK2B, PGLYRP2, GDPD1, SPTLC3, PSMB9, CANX, PISD, DPY19L1, CD27, MMP25, KANK1, ADD2, MED31, CREBBP, CRMP1, RPS15A, CSN2, IL2, RERE, SRARP, EEF1AKMT1, LRRC59, SUSD1, MAFF, TARS1, RHOBTB2, DCSTAMP, CPEB3, TOR1AIP2, TCF4, HDAC1, RARS1, BNC2, IFT56, NEDD4L, CNPPD1, USP3, SEMA4A, TMEM97, SPAG9, TRUB1, CRYBG3, SFT2D2, SLC13A3, SWI5, CENPN, ADAMDEC1, DEAF1, SYN1, TLE3, ARPC5, IGF1R, S100Z, NDFIP1, ATP2B4, TERT, CYSTM1, BEND5, CRB1, CACNG3, NPEPPS, RABGAP1L, NDRG2, SDC1, FEN1, MAP7D1, SLC25A12, VPS37B, POLR1B, RBBP5, DNAJC9, ANXA6, FUT9, EPHB6, KIFBP, NAP1L4, SIT1, NPAT, CPE, TRIM13, NEK2, FTH1, SPRYD7, COL8A1, KCNA3, TOMM40, KTN1, ATOX1, ZNF616, BCL2A1, FANCL, ZFAND2A, VSIR, APOL2, ATG9A, PHACTR4, SNTB2, MMD, GALNT6, TMEM161A, FCRLA, KCNJ8, RIF1, RPN1, CREBL2, RAMP1, HECA, RABEPK, ALDH1A1, H2BC15, CAMK2B, NTRK3, FFAR2, PSMD7, STIMATE, SFXN2, BORCS8, ADK, DYNC2H1, C21orf58, NELFE, ZSCAN26, WTAP, TGFB3, SMS, SLIRP, TRH, KLHDC10, DGKE, DUSP15, IGSF8, GOLGA4, ACYP2, ITGA4, SQLE, LAT2, YES1, HOMER2, CTSK, IKBKB, LRP1, CCDC80, AGTRAP, DPP3, SLC7A7, NIPAL3, DUSP5, MORC1, IL10, PSMD3, MPHOSPH9, PKD1, PNPT1, NIBAN2, PABPC4, ARPC1B, PITPNA, MBD2, PEX10, PEX13, PXK, SERPINB1, OGFOD2, CYFIP1, CTSL, STMN1, NF1, RTP4, RASGEF1B, NCAPH2, EIF3F, ZDHHC12, ZHX3, EML5, RSPH10B2, CDCA5, DEK, ITPR2, CCDC28A, FAM78A, VDAC3, KIF16B, RPL18A, POLD4, KHNYN, GCLM, VWA5A, FES, DMWD, SNAP25, AGPAT3, POLD2, PRELID1, EXTL3, OSBP, CCDC85B, GNGT1, MID1, PRRC1, STX17, STAT3, ACP5, NUCB1, RCC2, TRAPPC1, PGK1, MS4A6A, BMP7, CWC15, SRGAP3, RPS10, SNX18, DBNDD2, TNFSF12, OVGP1, TET2, CCDC93

Column: cir-22-0040_supplementary_tables_s1-s7_suppst1-7.xlsx-Supplementary_Table_S3-Unnamed_130
Caption: Click here for additional data file
Genes (486): DOK2, ZNF672, UGCG, NRGN, ACTR1B, TFCP2, MYBL1, SCLT1, ARRB1, NEURL2, CCDC116, TNFRSF4, FLOT1, DCLRE1B, CX3CR1, EYA1, TPI1, PRDM2, PRKDC, ANXA2, PDLIM1, TUBB3, ZNF236, SELL, DNAJC16, HESX1, CD40, CCNE1, RPAIN, OAZ1, CHST7, DCAF6, STXBP6, IFT22, CD7, BTG2, ETV6, JPH3, ABHD8, MRPL2, ZBP1, DENND2B, RASSF7, TMEM209, PIM2, UBXN10, KLHL21, PRKCE, AAAS, KIF22, PHACTR2, ZSCAN10, CDKN2D, MBP, TMEM38A, GZMH, ACP6, ARHGEF4, WFIKKN2, PPFIA4, CAPN1, HNRNPDL, MCM6, GLRX, STRADB, ZFAND4, PLCH1, PSG5, RPL10, C5orf24, CRY1, DUSP22, IFT25, CCDC47, GCNT2, ARNT, TBXA2R, JUND, KIF3C, MVK, ECPAS, SEMA4F, AGO1, ARPC5L, IL1B, FCGR2B, RPS6KB2, RBM6, POPDC2, MYH1, SEPHS1, PRR14L, HACL1, C6orf89, CUTC, TMCC2, RDH10, CD101, ELOA, INPP1, CDC42SE1, DUSP18, RXRB, DCAF16, IER3IP1, YPEL5, VWA7, THEMIS, CDCA4, CDC25C, ATN1, PREP, C4BPB, PKNOX1, GFRA1, VWA5B2, EMID1, NNT, SPRY2, TMCC1, PITPNM2, LOXL4, EIF5A, TMEM121, MTO1, FNDC3B, RBMX, ATIC, CRYGS, ZAP70, RPS8, ADPRH, PRSS12, CASP1, MLX, TYSND1, GNAI1, EPB41L4B, ATP8B4, NDUFA2, NFAT5, DNAJB1, ASAH1, GMDS, CERT1, HDAC1, FSCN1, DDHD1, FBXW11, LIMCH1, ANXA1, GNAI3, ATMIN, TULP2, TENT4B, F13A1, ARID2, GGT5, NRXN3, PDIA6, DNAJC28, CCM2, HSDL2, PTRH2, UBE2E2, TNFAIP6, TRIP10, DOK7, MBNL2, SLAMF7, TWF2, CCR10, PLEKHB2, SVIL, PDZD8, LPIN1, CDK5RAP3, GK, BCL2L11, MIPEP, TNFRSF8, MCM10, CHIA, SLC5A2, HMG20A, TPM4, TFEB, CPLX2, RHBDL3, UBASH3B, CMTM7, RPRD2, HSPA8, BMI1, FAM43A, USP31, NDUFAF5, PLK4, NFKB1, PRDM4, NPC1L1, H1-5, CWC27, RIOK3, CTDNEP1, FRK, THEM4, ODF4, ZFP36L1, GAD1, CUTA, RNF185, NPM1, PLAT, KDM5B, PSMA7, VCL, SESN2, CHERP, PLAUR, ACOX3, ACVR1B, PSME1, EPHA8, NEUROD6, HCFC1R1, RPN1, GALNT10, NASP, RIN1, DOLPP1, RFWD3, ADISSP, EPHB2, MGRN1, TIMELESS, DNAJB14, UFM1, U2AF1, STRBP, DOCK6, IFITM1, ACTL6A, EMC8, PDPN, FXYD2, LY6D, RIBC1, TTC16, CPLANE2, TRAFD1, CDC20, HSPBAP1, ARHGAP12, RNF32, SUPT4H1, TRIM5, AARSD1, SMOX, MPZL3, NIN, LATS2, CDC6, NXF1, SORL1, PID1, PHF1, LECT2, TIMD4, STK36, MOAP1, NCALD, APP, ABI3BP, WDR77, TCEANC2, RPS6KB1, SMARCD1, IDH1, HLA-DOB, P2RX7, PLXNB2, MPP1, P4HA1, EBI3, VMP1, MYO1G, VIP, XPNPEP1, GLIPR1, SLC6A19, CHD7, STAP1, TMEM263, TXNDC15, TUB, MRM3, HLA-C, EPCAM, UBASH3A, HIC1, NPC1, GYPC, INPP4B, NUDT4, PRDM10, RIC1, IBTK, DCTPP1, GSN, FMNL3, TMEM170B, PRKD3, EPSTI1, SPIN1, TRAF5, GRIA3, PCSK7, PDE7A, CLIC4, MTG1, GCH1, HNRNPAB, JAM2, NAAA, ANKRD44, FBLIM1, OAS2, WBP1L, MCM3, RNF31, BASP1, CNRIP1, PTGS2, COPA, MIDN, FPR2, COBLL1, HAUS1, SEC11C, IL6, VAPB, ZNF490, UCHL3, HAUS6, HLA-DMA, GRIK5, ELK3, DSC3, ARID5A, LARP1B, AVPR2, LRATD1, CSTF1, EOMES, ITIH2, SYT9, APEX1, TRIM26, NR1D2, TCF20, MRPL18, FANCG, LY6G6C, BID, NME1, HPF1, SAP30, PADI2, KIF11, PTPN23, CEACAM3, PCBD1, CAPN15, HSPA9, TBC1D4, EFEMP1, NEDD4, CTCF, IFT57, TULP3, GAS7, CRYBB2, CCRL2, SLC23A2, CKAP4, AICDA, PDE5A, KANSL2, GSTK1, HACL2, MS4A6A, HS3ST3B1, TEX30, IFNG, IFI44L, MFAP5, EVL, MTPAP, FAHD2A, PSAT1, EI24, METTL3, CYBA, CEP76, COX18, SPMIP4, RAC1, TAB2, ERMN, TEX35, GPR160, DUS1L, NCK1, BYSL, DOP1A, CCND3, FERRY3, DGCR2, HDGF, CBX3, PON2, NINJ2, RFC4, TRIB2, PGM2L1, IL7R, OST4, SYNJ1, MED30, SPTSSA, DYNC1LI2, HDDC2, TLE4, FIP1L1, LFNG, SLC35F3, FTH1, CD72, TMEM109, B4GALT1, LEFTY2, STMN1, CTSE, CPD, PSMB9, ARHGAP4, SNX25, RAB3D, UBB, TTYH2, SQOR, EMB, LRRC3B, ELOC, PTCH2, S100A8, DIDO1, LTB, CAPG, CATSPERB, NOTCH2, NKX3-1, VHL, RUBCNL, NUP43, NFKBIA, CAMK4, JOSD2, PELI1, TRAF2, ITM2A, NME8, REEP5, CDIP1, TMEM147, UNC119B, APOL6, AGRN, CNKSR3, PLEKHA6, HMCES, SLC35A2, CKS1B, MAST3, ART1

Column: cir-22-0040_supplementary_tables_s1-s7_suppst1-7.xlsx-Supplementary_Table_S3-Unnamed_131
Caption: Click here for additional data file
Genes (490): GRK2, CLDN14, GET4, CCL13, ASGR2, TTC27, MUC4, C3AR1, SPRY2, TM2D3, STK24, SEC13, ATP5F1A, CR1, XDH, CTSA, OAS1, SLC35F1, FCER1G, MTHFD2L, C2orf80, RTN1, RRAD, UBL3, RGS12, TNFAIP3, TRIM28, GSE1, LGALS3BP, TRIM44, UBR5, ARHGAP4, VNN2, TM4SF1, ACBD3, UPK1B, ITPKC, ZNF277, NOTCH2, IMPACT, PSTPIP1, ANKFY1, BIN3, LYSMD3, SYTL2, RNF151, CASP14, GTF2I, CDH8, H2AC4, NUSAP1, PI4KB, MTERF2, NDUFAF4, CKS1B, CHIC1, RGS16, CHN2, TUBB, CDK13, ICAM1, PLXNA1, ZC3H12C, GFRA2, DDX60, TRIM13, LILRA2, CYSLTR1, SIX4, PON1, NDUFB6, HMGB1, CDK17, NASP, SOX4, TIAM1, CYB5R5, FAAH, CCNB2, CRIP3, NRIP1, SOCS2, LBR, TXNDC17, UBE2I, RHBDF2, MYL12B, EPHX1, FGL2, CAND2, ZNF597, SERPINA1, PRDX2, SLC8A3, ZNF141, FAM89B, RRN3, ARHGEF2, CSNK2A2, TTLL4, MEAK7, AIM2, ITGB5, MTMR12, TOR4A, INTS12, MED8, ADSS2, CCDC122, MRFAP1L1, TMEM63A, GPNMB, RBL1, CGAS, RASA2, AMPD3, IGFALS, YWHAB, POMT1, ZBTB2, FAM13A, POLQ, CINP, DHFR, RAB31, OR6B1, TFEC, GALNT3, UBE2D4, NBR1, PWWP2B, RBM7, ASNS, LMLN, P4HA2, EIF4EBP1, INPP5K, CTCF, FBXW4, SLC39A13, SSH2, CACNA2D2, ETV3, ARID5A, USP3, ZNF93, HLA-DOB, PI4K2A, MGST2, NDRG4, PDCD1, ATP13A1, SFRP4, ARMCX1, RMDN1, ATP2A3, CLTC, TESC, PIGV, SIM2, CCND2, PMCH, ID2, RBPMS2, LITAF, UTP3, PPP2R2B, ASF1B, S100A3, ACTN1, MAPK9, MAU2, CDC42EP3, ECD, POU2F1, AIPL1, CD69, HIP1R, PTMS, COA1, DOK5, PPP1R21, WDR43, CDADC1, IL2RB, PRKCH, SLAMF6, PARVB, RRP1B, FGD6, TBCB, IL21R, E2F8, FBXO30, HACD2, TCF20, DGKA, OCLN, FBLN2, RFC1, TMEM39B, RFX2, AHRR, FUNDC1, CYB5B, NDRG3, ALDH18A1, CST7, HCRTR2, MIF4GD, NPPC, SAFB, TIPE2, DHRS13, CR2, PLEKHH1, OAS3, SERPINB2, ZNRF2, MBNL3, PRSS37, GLMP, CUX1, PAXBP1, IDS, MMP8, ALDOC, PRDM2, RFX7, FBXO46, ERG28, RAB19, TTC39B, TMEM106C, G0S2, NENF, TVP23B, PCLO, ANAPC11, UBAC1, MT2A, CYLD, FAM20B, TEX22, KRTCAP2, THEMIS, HMGN5, PIGF, EEIG1, FURIN, NDST1, PIGH, ONECUT1, RORA, CCDC97, STRIP1, LAMP3, PURG, AGAP1, MRPS28, IDH2, TNFSF11, GDF5, BCOR, VMP1, CLDN12, MAPK3, RACGAP1, KAZN, PFDN6, ZNF24, RPS3, NGLY1, MAPK7, PTGER4, CAMK2B, PPP1R16B, MAP3K9, SQSTM1, EIF2B5, TERT, CASP10, ZNF296, CPNE3, TAF13, TSR1, SMAD7, SCN4A, MAPK8IP3, RPL7, DYNC1LI2, BRI3BP, PIK3R5, RPS3A, KHSRP, DDX24, PBLD, ME1, BLM, FOXP2, TFAP2A, PRKACA, SPINT2, GPR22, MTFR1L, ARHGAP19, AAMDC, MAT2A, DPF2, CLEC5A, RAD54L2, PRR11, CACNA1G, ZNF12, CMTM7, ZFTRAF1, DLX3, MXRA7, BIRC2, WDR77, CD5L, IL1R1, SELENOI, HFM1, ETFBKMT, ZWILCH, TXN, ADAMTSL4, RBM6, TESK1, FMO5, MPC1, DTX2, ZBTB20, CLEC9A, PCDHB7, SEC11C, ARHGAP33, PRPS2, PTCHD1, FYN, EXOG, BORCS8, PARP8, MYO1F, CISD1, PLXDC2, MTNAP1, FRA10AC1, CALCRL, CSTA, TEX2, IFFO1, CTSC, PARP3, NELFCD, DDX10, OMA1, RAC2, VPS29, PNO1, TRAT1, ITGA4, ZC3HAV1, BEND6, CD9, ABCC3, IGF2R, MYBL2, RANBP6, MZB1, SMAD4, PDLIM7, PDE4B, PAK1, CSF3R, BCL2L11, ZNF518B, LZIC, GNB1L, MIS18BP1, EOLA1, KRTAP2-4, CASP1, TMEM26, ORC6, PRDX5, PCP2, RASSF1, TSC22D1, ZNF710, SPINK2, RGS2, CIAO2B, ZBED3, NOA1, UBR4, DZIP1L, TGFA, ARL1, MNX1, DENND4C, ARHGAP23, S100A6, ZKSCAN3, DUSP5, MSRB1, ANKHD1, OPRL1, EZH1, ADD2, FXYD4, ABCA2, ITPR3, IL1A, APOO, BPGM, SUSD5, LUZP2, SNAPC3, UTP4, PEX19, VMA22, CASK, GCDH, TGFB3, PRKAG1, CD68, SPATA13, RIOX1, RASGEF1B, PIGZ, ARHGAP11A, OSM, KIF20A, LANCL1, GATC, WEE1, TENT5C, USP2, EDEM1, PARP12, F2R, SLC25A46, TCF7, CNPY4, CLDN8, MBOAT2, SREBF1, FUT9, CHD1L, RTTN, AFG3L2, ERRFI1, HSD17B7, KLHDC2, IKBKB, LAPTM5, P2RY2, CMPK2, PHTF1, NPEPPS, KIAA1958, GRIK5, HPSE, NUP188, IKZF3, LGALS3, PSKH1, PIGC, SEMA4A, RETREG2, LNPEP, CCL4, ZMIZ1, CHML, FOXO4, MFN1, MT1F, IL4R, RPS9, DNAAF2, UNC119B, KRIT1, SNX13, ST7, DENND5A, GRIK4, EIF4E, TBC1D14

Column: cir-22-0040_supplementary_tables_s1-s7_suppst1-7.xlsx-Supplementary_Table_S3-Unnamed_132
Caption: Click here for additional data file
Genes (488): DNAJC12, SERPINE2, CEP295, PPFIA1, CLEC7A, ATP10A, IGDCC3, AAAS, TRMT10B, MBNL3, COX16, TFAP2E, TSPOAP1, NUPR1, CNBP, FUBP3, CFAP36, PDLIM5, PIP4P2, VMA21, DCBLD2, NR1H3, COL6A3, KCNK13, GPR171, WDR4, PVRIG, DNMBP, TMEM74, ZNF22, CINP, OPLAH, SLC16A1, GNA12, TCOF1, ABCA2, MFN1, SF3A2, LRIT1, COX7B2, ETV5, RGR, ITGB1, PALM2AKAP2, ASPA, WDR55, TARDBP, MOB4, SLC22A8, LELP1, ADCY7, FAS, ABCG1, EEIG1, AMZ2, CDC27, THBS1, PDXK, PPIB, BRI3BP, DUT, MIF, EEF1AKMT1, SLC6A8, RNF150, APOBEC2, IFITM1, AOC3, MNAT1, CYBB, UBN1, MICAL1, CD8B, CSK, CCL5, CD48, DUS4L, EFTUD2, TM2D3, BAX, CASKIN1, KLHL17, TNFRSF9, RAP1B, CHCHD2, RGL2, GZMB, P2RY13, LAYN, CCDC62, CRTAM, PPFIBP2, NTRK3, NUP210, BDKRB1, MRPS2, SLC16A10, SCAMP5, CLK4, IFT27, BTG2, FOXK1, PSMB4, ZFYVE16, TTYH2, IFRD2, TSPAN18, SALL4, UBE3A, PSMB8, RYBP, CAPZB, ENTPD1, MRC1, NIBAN3, MAST3, NFASC, HSD17B11, PRELP, GPN3, HLA-DOA, USP33, HTATIP2, SCGB1A1, TESPA1, MFSD11, CCKAR, MAN1C1, CCNH, COL25A1, PLEKHG1, IFNL1, GGNBP2, TMEM26, NET1, H2BC9, NFS1, PRMT3, MRPS18B, VDR, NDRG1, PROS1, DNMT3B, VLDLR, IL6ST, SNX10, BRD3, GM2A, CDH5, YBX3, IKBKE, EXOSC7, RNPS1, SEMA6A, TELO2, CAAP1, KCTD12, IL18RAP, LPL, RB1, RIN3, TSC22D1, SIGLEC15, NDC1, MT2A, SPIC, FHIT, ARB2A, GSTM3, IL4, RPLP0, FAM135A, LMAN1, TRIM59, IGF2BP1, SGSM2, N4BP2, DYNC1LI1, SYNE3, MYL11, KCTD2, AHNAK, SOCS6, PARP9, FBXO7, ECH1, MPZL3, CISH, TMX1, DOCK5, MCAM, CSDE1, CNTFR, GBF1, INTS14, CIITA, UCHL1, CSGALNACT2, ACP6, PIK3CD, METTL8, SPRYD4, CCND2, SCYL3, CSGALNACT1, ZER1, DPP8, RGS2, DYNLL2, RAD52, PFDN4, SNX5, EIF2AK3, PPCDC, KIF22, BIK, CA12, SLC25A4, PDK4, SOD2, RPS6KA6, LRRC57, DCST2, TAGAP, IL36R, STING1, MORF4L2, BIRC5, SEMA4A, RNF14, CLPP, RAB5B, ST6GALNAC1, AFAP1L1, OSTF1, KDM1A, CDCA3, IPCEF1, GZMH, NSMCE1, HAUS7, RPS29, DOK3, YY1, TRAF2, ZNF865, KIFAP3, IFT22, MYH7, MYO1G, ST3GAL4, TGIF2LX, CYB5R1, ABCB11, PAFAH1B2, POLR3B, RBM7, CA2, ATP5MC3, TFPI, H2AC6, DECR1, GPR132, RNF25, SRGAP2, RGS9, CSF2RB, BID, ITPR1, HCN3, CCT8L2, ADGRG6, TIMM9, DALRD3, CRIP1, ARMCX6, SLC22A5, DEUP1, TRIR, SLC25A3, DDX10, UBQLNL, CLMB, TRIM27, NUP62, HRAS, GLS, SMARCAD1, TBC1D32, SLC44A1, CAND1, RCOR2, PANX1, BNIP3L, YEATS4, ARL4A, OSBPL8, ZFP91, GPX4, MMS19, RRS1, CRCT1, MAPRE2, CPNE6, SLC43A2, ST3GAL1, PZP, GCGR, CDK2AP1, MS4A2, F9, RNF5, POLDIP2, GTF2F2, CRACDL, XRN1, TOB1, PHYHIPL, TENT5A, KLC3, DERL3, ZNF264, IFNG, CCSER1, SLC22A14, DYRK3, PNOC, NKD1, GALNT13, HASPIN, LSM6, EME1, HTRA3, SMYD3, MRPL21, USP21, TMEM222, HGSNAT, H2AX, HLA-DRB5, GPAA1, UFC1, PASK, LMNB1, MAP7D1, ILF2, C3AR1, CTSW, HERPUD1, HOXA9, OSGIN1, RTP4, E2F7, WDR43, RIPOR2, GATA3, VEGFA, INPP4A, MGAT4A, BHLHA15, EARS2, FRAT1, SYK, FIGNL1, PYCARD, PRICKLE2, AFG1L, CPNE3, TBC1D9B, EMD, HAUS1, RAP1A, NPC2, FLCN, MBOAT1, PRKCB, LYL1, RALGPS2, GADD45B, TRIM66, UFD1, GBP4, ABRACL, ASF1B, DBP, TRAF1, F3, CD3E, CD93, SYNM, PKD1, GNA11, IKZF2, HSP90AB1, CLN8, S100A1, PXK, ANKRD37, ADAMTS2, IL2RG, ABLIM1, KCNN3, CCDC169, GTPBP4, WARS1, ST3GAL2, RPL26L1, PSMB11, SLC7A11, DCAF10, CDIPT, CWH43, NCALD, DGKD, SOCS3, RP1L1, RPL7L1, DYNLT1, CASP8, UBE2G1, ITGA6, ELMOD3, PIK3R5, NFATC1, EPHB6, CABP7, FGF4, PPM1B, TFRC, GPRASP3, MAEA, MERTK, BAZ2B, KCNE4, SPSB1, RFWD3, PUM2, RGN, SMOX, CRLS1, RXRA, TMEM176B, ACAT1, EXOC7, SLC14A2, SYPL1, CD44, HJURP, PLK3, TOR2A, GEMIN6, ASCL1, NAA38, COX17, ECT2, DCTN6, TCP11L2, NRM, CATSPERD, FGD5, RBM10, CNGA1, MTREX, SOCS1, ZBTB8A, SEC14L1, NINL, RING1, PARD3, MAP3K8, ELK3, CD247, CTNNA1, H3C10, LRR1, FADS1, NRTN, FAM120A, PLD1, FOXO3, BHLHE40, KDM5B, NIT2, UPP1, UST, CTSH, HSD17B3, TMEM41B

Column: cir-22-0040_supplementary_tables_s1-s7_suppst1-7.xlsx-Supplementary_Table_S3-Unnamed_133
Caption: Click here for additional data file
Genes (486): PNOC, FKBP2, LRFN1, SKA1, FAM120AOS, EML3, LRRC25, HRH1, SPARCL1, PEX26, IL21, C17orf58, TNC, IDH3A, HMOX2, SLC16A7, PTP4A3, PDE10A, AKR1C3, FCHSD2, CXCL13, CCL7, GSTT1, SIAE, IPO5, RAB43, PHPT1, B3GNT2, CYTH2, RESF1, CDK8, ICAM1, TMEM213, TIAM1, MAPK14, LIMD2, MT1E, NKRF, CYP2J2, SMAD7, MYO1C, H2BC5, MCOLN3, IGF1, SOX17, DEPTOR, ARMCX1, AMFR, BTN2A1, DCXR, KCNQ1, EPOP, ARL16, UPRT, LAG3, CXCL1, TIMM29, RBBP9, IRF2BPL, RPA3, MFSD2A, CSF3, ANP32A, AASDHPPT, ATF2, CD6, FH, ZNF445, RPL29, STOML2, MPHOSPH10, PLPP1, DNMT1, MARK2, PSMB9, ITGAX, TTI1, SUSD2, PCTP, AK2, DNM3, SHMT2, RPE65, INO80D, COX6C, SETDB2, CACNG2, CYP4F3, OMG, NDC80, XPO6, SLC12A6, SOS2, CSF1, CXXC5, RNF130, SLC16A4, CTSC, CUL1, RNF180, NOC2L, TWF2, DCTN6, RPP40, DOK2, SCAPER, TMPRSS6, B4GALT5, SLC7A5, IGSF5, ARF1, AKAP9, TTC4, MRPS10, KIFC2, PPM1H, MYC, ATP5MC2, IRF2BP2, DUSP14, PSMG2, NME6, IL10RA, NACAD, GPD2, HOXC8, TSPAN14, TARBP2, TMEM209, RFX5, CLEC6A, TRPM5, POP7, ETF1, ATL2, UBE2B, MIGA2, PCBD1, RAD54L, STRA6, PRMT2IP, SHPK, PPP3CA, OSBPL8, PTRH1, CDK1, ERCC2, CUL3, XKR8, MYL10, RPS6KA3, IL2RG, FRMD6, MRPL12, FANCA, SEMA3A, CCT5, PIK3R6, RAB11FIP1, TLE4, GABRG3, CCR5, HSD17B7, ITIH3, BAIAP3, COL5A2, C3orf49, NRTN, AKR1B10, HSPD1, TACC3, ITGAL, ZNF787, ICOSLG, PRXL2B, DKC1, PTDSS2, ADCY7, STK24, MAGED1, TRIM47, RIOX2, KLHL24, URM1, PFDN5, NSD2, FAM76A, ING1, C9orf43, CD81, BANK1, NAPB, CLIC4, ST6GAL1, SPAM1, VEGFA, CIC, BIRC5, DGKQ, NINJ2, TIPARP, PSME1, DCK, ITGAV, TTC17, ITGB7, CRIP1, HECW1, ESRRB, TMEFF1, DNAJB13, RRH, PCLAF, FDX1, E2F4, CDC5L, GABARAPL1, ZNF264, PIK3R3, ANXA6, KERA, ABCB10, MYCBP2, DAPL1, ZNF205, GK, CNN3, VPS37A, KIF22, ESPL1, MAST3, SUV39H1, PLCD1, LST1, KLHDC2, TRAF3IP3, IFI27, HTT, LCOR, SMAD4, EEA1, TMEM138, RAB31, KAT2A, AKIP1, TENT5A, CHCHD5, C3orf62, SLC9A9, BAG2, GABARAPL2, MS4A6A, HPCA, SGSH, KBTBD11, SLC2A3, NFE2L2, ZYG11B, HMGN3, NCOR2, TMEM80, RETREG1, TARP, INTS11, TLN1, TP53INP2, GCNT1, SEMA3E, ZNRF1, TOR3A, MYO1F, EIF4A1, NUP214, ADAM9, TXN, RELL1, PDCD1LG2, ENO2, TATDN2, GATAD1, DUSP19, KGD4, CDK5RAP3, RACGAP1, TIGD1, ZNF564, IL34, ACER2, HLA-DOB, SNRNP40, KIF23, MTHFD2, CCDC152, LY96, NFAT5, PMAIP1, ETAA1, DGLUCY, NXF1, CCNE2, STX11, RBL1, SERPINB9, ZNF239, TAF12, DDX39A, COPS2, KCNH2, MRTFA, ZNF174, VPS37B, TCP11, WDR46, IFI27L2, JUND, ING3, EPB41L2, EIF2S1, POLE3, UNC119, GPANK1, MON2, PDLIM1, APOOL, ECI1, FGD6, RSPH3, IL2RA, AMER2, CBX8, CARD10, SLC15A2, EIF2D, RTN3, SSBP2, MGST2, ZBTB1, QTRT1, SIAH1, CTSH, RAD51, CDK4, BAK1, ITPR1, KIF18A, IGFBP4, PRKCA, ARHGAP10, ZFYVE27, SMC2, RGS1, PEAK1, ABCG2, PMM1, LTK, ORC5, H2BC13, DENND4C, DDIT4, DIP2A, COQ3, RPL41, MZB1, ELL2, PRKACB, ZC2HC1B, CSH1, NPHS2, PPM1K, FURIN, PCCB, TRIM31, WAC, SHCBP1, PRKCH, BOD1L2, SMTNL1, FABP5, SYNGR1, DNASE1L3, RYK, AURKA, RAC2, PLEKHF1, SLC25A25, PDE9A, DBP, SMC5, MCTP2, TTC3, KLF13, MMRN1, PDIK1L, TRMT2A, SETD2, TLR2, MFHAS1, TIMM44, PIRT, SYCE1, CKS2, UBALD1, PYGO2, MROH2A, MED15, SORL1, MYH10, ZBTB32, PKMYT1, UQCRQ, MAX, SUMO3, NOTCH1, MVD, ZC3H11A, RYR1, PLA2G4F, CSNK2A2, ADSS1, SH3BP5, ABTB2, KLRD1, IFT25, OR1J2, YBX3, CDC6, PYGB, HOXB2, COMTD1, WDR6, ZNF708, ZNF282, RNFT1, NRBP1, TAP1, CD300LB, SLC26A2, NRXN2, SCRN3, CCDC137, RAD23B, TXNDC15, PCDHB2, PLEKHA1, WIPF1, CUTA, RDM1, MYADM, GADD45B, TEX261, GUF1, LAX1, MRPL24, PER3, UTF1, PRIM2, REEP5, CLN6, SIX5, IRAK3, SNRPF, NT5DC3, HIRIP3, CDCA2, CHST9, MRAS, GPR63, SFTPB, TNP1, MAP2K6, NXNL1, LRP6, COX8A, RBP1, RNF138, PTK6, TRAT1, CRHBP, CCDC43, DGCR6L, SYPL1, C16orf54, ADAR, PRKCB, A1CF, NDST1

Column: cir-22-0040_supplementary_tables_s1-s7_suppst1-7.xlsx-Supplementary_Table_S3-Unnamed_134
Caption: Click here for additional data file
Genes (489): PLAAT4, DNPH1, IPO4, SEC11C, SYNRG, ZC3H12D, FLNB, CHERP, RECK, SAMD4B, POMC, RAB3IP, RPS25, EPB41L2, TDO2, PBX3, NUCB2, MRPL17, ARL8B, ABCG1, CKAP2L, MRPL27, G6PD, FABP4, ACTR1A, REEP4, POLR3C, SLC2A6, SLC25A27, KANSL2, NINL, ZNF563, ANK3, MXD4, STARD4, LITAF, NAA10, NAT9, GATA1, CA2, FKBP4, RASSF4, TNFAIP6, KIF23, IL2RB, OPCML, FGFBP1, QTRT1, BCCIP, CCDC93, TXNRD1, INIP, HEATR5A, ZBED4, VSIG4, EVI2A, CCDC137, NUTF2, PAICS, TRAF2, GPC1, SHMT2, AFTPH, PSME1, SLAMF7, S100A11, ZNF512, RCAN1, ZRANB3, MYH1, DDX1, GALNT2, TMEM62, ISY1, CAPG, SAMHD1, HECTD1, SIN3A, TRIP4, PALD1, CYP3A43, ITGA1, INTS9, ELP5, PSMB3, MAP3K9, RPS16, PLPP5, OVOL2, DSP, SYK, NKG7, PRMT2IP, MAPRE2, PSMB8, MXD1, TEX11, POLD1, EPHX1, CANT1, CAMLG, EHMT2, C1orf216, TASL, PLAAT1, MMP15, ID2, MMP9, SDF4, NFIB, GPR37L1, INMT, KCNH2, ABITRAM, ZNF469, SH3BP5, RNPS1, CLASP1, CHRD, F2RL2, TOR4A, NFIL3, RLIG1, TNFAIP8, MIF, CHMP3, PLP2, SFMBT1, CD160, ECI1, RCBTB2, RCOR1, BACH2, STAP1, SLC30A2, DNM2, SNIP1, KDM2B, CHCHD1, ROPN1B, CLEC1B, ATP6V1H, TUB, TP53, GINS1, RBM7, MBNL2, ZNF764, PRIM2, S100A13, SP2, FKBP1A, KCNK13, ISCA1, CCDC160, HMBS, MRPS7, IRF9, CREB5, ARF3, USP32, PAPSS2, HASPIN, CD84, ZNF598, H2BC21, TBX21, ART4, KGD4, BCL2A1, LTBR, LXN, CMBL, MAP4, SIPA1L3, CD1A, P2RY13, CSPP1, ARL6IP6, NPAT, SP4, ATF6B, DYNC1I1, ZFP30, PIK3CD, EGR3, PLCL1, IL18R1, MEAK7, PLEKHO2, SCML4, ATXN10, ZNF354C, AK2, TPMT, TLX1, NCS1, GGA2, COL2A1, HS3ST3A1, HSPBP1, PNPLA7, RPL7L1, MRPL54, RNF217, PLEKHA1, ALCAM, USP10, PFKM, SLC2A8, SGF29, MDC1, FBXL20, EHD1, DDX46, PIK3CA, CD93, PHRF1, ZNF830, ARRDC4, ABTB2, ZBTB48, ZBTB4, SLC6A16, NUSAP1, VMAC, ITPK1, ONECUT1, JKAMP, NR2E3, WBP1, PRRG2, EVL, CDK2AP2, TUBA3C, ARID1B, BASP1, ACAP3, MT1E, RPP14, CD3D, HES6, MCCC2, NAPG, GLA, NDUFAF4, SERINC3, MORF4L2, LSM10, TRPV2, KLHL7, CD74, ATXN2, SHPRH, RBM46, TSPAN3, NUP85, NBL1, RPS13, VAT1L, RNF152, ATP5IF1, CLSTN1, DYRK3, HMGXB3, ICE1, ALG5, SC5D, USP18, CUL7, DENND5A, GAL3ST4, RBM42, FGF3, KAT2A, FDXACB1, SELENOK, KLHDC3, KXD1, MYH9, PARP14, PPM1B, TNNI1, BID, CD7, ATP6AP2, NLRX1, ABCC2, CEP72, NDRG1, CD2AP, SFI1, MANF, DR1, VMA21, TOP2A, NFATC1, RCC2, IFITM2, NAA38, TUBB4B, RNASET2, SLCO3A1, A2M, BCAT1, RALGPS2, TBX1, FUCA2, HSPA5, C8orf82, GTF2E2, FRYL, GRB10, FAM241A, SERPING1, CSNK1D, GSTT2, FBXO8, LRRC56, ZNF518B, PPP6R3, TCF12, ZC3H11A, HSPA1A, CBARP, DNAJB4, POLA1, MAP1A, CRISPLD1, RPL18, LTAP1, SPNS1, INTS2, PTGER4, VAMP3, COX7B2, NUB1, KBTBD11, METRN, ADGRL2, TSPAN13, TRIM23, ALDH2, SORL1, ITGA4, DCPS, TIA1, ZNF302, RBM22, OSBPL5, REG1A, LAMC1, SLC9A8, HLA-DOA, ABI3, SPIB, GART, DDX47, LPCAT3, CDC16, GLDN, SLC15A3, PSAT1, PSMD8, PARPBP, MIEN1, PAPSS1, HSPA1B, IVD, RAB3IL1, SMAD1, DDX50, ANKS6, CHMP4B, MAP3K5, BIN1, CNOT2, MYCL, SCHIP1, CNOT8, GPR135, COTL1, TTC9C, SNX18, EHD4, RPH3A, RNASEH2A, RHOQ, TSEN34, MAP3K19, PFKL, CRMP1, FOXI1, ACER3, ENTPD1, MRPL51, RASA1, CMPK2, PKD2, XPO1, ARHGAP33, EEF2K, ZNF285, NOL7, DUSP10, RSF1, MTUS2, NOP2, PSMD13, NAPA, CLSTN2, PTK2, MDGA2, SET, SLC39A9, KRT13, TMEM25, RNF145, TAPT1, MIER2, LHX6, PTP4A3, PRSS37, RPA3, RIOX2, TMEM134, NFE2L1, ETHE1, CLIC4, GPR34, DCP1A, RPL17, NDUFA9, XBP1, MAGEA6, MSANTD2, SGO2, GUCA1A, PREP, EXO1, ALG8, ADK, RBKS, BTBD3, ZNF35, CFLAR, ZFYVE16, NOL9, FGL2, DERA, SFT2D2, ADPRM, MTAP, DIPK1A, LMNA, DECR1, SYN3, CCR7, TNFRSF18, KIF20A, SLC29A1, RPS6KA1, CTSD, GPR107, MKKS, PANK2, ZBP1, ANAPC5, HMGB3, IFIT3, TMEM164, WLS, TGFB2, PHF3, SRF, PIMREG, ERCC1, KDM3B, FOXRED2, COX7B, NPL, TUBB, CRLF3, CX3CR1, SMIM3, RECQL4, ZNF513, GRIN2A, FTO

Column: cir-22-0040_supplementary_tables_s1-s7_suppst1-7.xlsx-Supplementary_Table_S3-Unnamed_135
Caption: Click here for additional data file
Genes (494): KBTBD4, NDUFB5, MRPL35, FASN, VPS8, HOXD13, VPS29, FAM162A, ABCC5, RASAL2, YBX3, HIVEP2, KCNJ14, MAGOHB, CCDC102A, LANCL2, RNF130, HPS4, GCG, COL4A3, ARHGAP30, MTFP1, DOCK2, GRWD1, FHIP1B, LRRFIP2, G3BP1, NSF, ARF1, EMC2, NHSL3, EMC3, SPRED2, SORCS1, CTSD, RAF1, TTC4, ALS2CL, RNF34, ATP8B2, NXF2, SLC16A5, CSF2RA, IFI44, CHCHD10, CYB5R2, MCM5, CBX3, DAPK2, TANGO6, TIMM8A, RNF5, PIK3AP1, TMPRSS11F, PER1, ELP2, DSTN, STMN1, RBMX, TOB1, RALGDS, MYMK, SHISA6, CSGALNACT2, RUFY3, TUBB, GSTK1, ART3, NEIL3, TMEM109, MORF4L2, RFC5, CAPNS2, ARL2BP, TRAF1, DSC1, TRAIP, COLQ, STAP2, TOR3A, GNAQ, RAPGEF4, HDAC7, S100A12, HNF1A, SLC15A3, ANGPTL4, DHX37, FCER2, FBXL12, SLC39A4, ADRB1, SLC9B2, CDH19, SLC23A2, SRGAP3, ILF3, UGGT2, BAHCC1, IL18R1, CDT1, LRRK1, TIMELESS, CEP97, LDAH, NELFCD, ZNF215, SLC25A29, GPR37L1, ACRV1, H1-2, PLA2G1B, TMEM132C, SLC25A12, OXSR1, ASAP1, SYTL1, C1orf35, CYP2S1, CYFIP2, ELF1, MOB1A, DSE, KDM7A, PDCD11, SP7, TNK1, EXOC6, BSG, HP1BP3, GBE1, DERL2, U2SURP, IL18RAP, SLC2A1, TOR4A, SLC38A1, SNU13, MRPS22, MAP4, ERFE, SHMT2, ABCB1, POLR3K, PRMT2, SMC3, CALM3, KLK1, PRIM2, RASGRP1, TOMM20, DOP1B, GSS, ACTR2, STAT1, CST1, USP18, IKZF4, ABHD15, CNN3, AAMP, ZSCAN5B, TRPM2, PARVG, UQCRQ, PROM2, GPC1, GPR65, GGCT, FUCA2, TUBB4A, DDX6, CD2BP2, EML5, MAP3K3, UFC1, TMEM14B, PRRG4, RCL1, IL21, PDZD4, TNIP1, TMF1, VSIG4, SBNO2, CUL4A, TSPAN2, STT3B, PAQR7, PSAT1, IGFLR1, KIAA0930, IRF8, PRDX6, RHOA, XKRX, TMEM140, DLEU7, CCNI, ATF5, ALDH2, ITGAL, UBA7, C12orf75, ACACB, CD163, DDX4, HLA-DOA, USP22, SLC25A10, ICMT, HSD17B6, TMEM191C, TMA16, ECE2, IL9, DSG2, CSNK1G3, FAM76A, PERP, IKZF1, CARD11, CUTC, LIG1, CLPTM1, MSI2, ACP6, ATP8B4, DENND4C, AGRN, PHLDB1, MAL2, BTK, JUND, FRMD3, ID2, RPL30, NFKBIB, CD74, ANGPT2, IL12RB2, ANKRD28, TM4SF19, GCHFR, ACOD1, SH3RF3, RD3, NEDD8, CD79B, FAM193B, EBI3, DBH, NEDD4L, KAZALD1, AUH, KRT14, CYRIA, ZFP90, DUSP6, DLL1, FAM114A2, RNFT1, SCN2A, NCKIPSD, SESN3, LONP1, PHF13, TMEM107, NRIP3, SCAMP3, LAMP1, NDFIP2, TUBB2B, FBXW2, PPP1R37, GBGT1, KLF7, SSX2IP, FOSB, FABP5, TPST1, EPB41L1, RBPJ, RDH10, ACSBG1, TRIM8, MOAP1, SIRT3, PIEZO1, PGLYRP2, NKRF, ROCK1, POLR1H, IFI44L, GLIPR2, PYHIN1, FCMR, IL4R, PSMG1, TFRC, AGFG2, POGZ, PCK2, FAR2, SUSD2, HMGB1, MLEC, PLEKHO2, GAPVD1, GTF2IRD1, PNKD, PLSCR1, NOP53, FGL2, ASTL, TOP2B, EFNB1, BDKRB1, FOXRED2, RBM48, CDCA7L, UBALD2, ENTPD8, PAM, REV3L, SLC30A9, SPCS1, STARD10, ZBTB10, COL4A2, SPINK4, EIF2S2, CACNA1C, NR4A3, RARG, SDR39U1, FBF1, ARHGAP26, PHB2, MTHFD2, TXNIP, TMEM38A, BCL7C, DPY19L3, GPR171, MAP1S, NCOA6, IL21R, ZNF408, CHI3L2, SEC23B, HECW1, UBE2S, FNBP4, PSEN2, MNS1, TMEM230, ELANE, FOXF2, MED22, EMILIN2, DLAT, GSTT2, IQGAP3, CAMK4, C3orf70, ARHGDIB, CTSV, SCG2, ETF1, PAG1, PIN4, CDC45, PLD4, AVEN, EMG1, MSX1, MTHFD1L, CHSY1, TOP1MT, USP19, RASSF2, RAMP2, ZNF816, TCF4, S1PR2, CD1B, C1QTNF12, CLNS1A, ZNF362, SLITRK3, SFSWAP, KCND2, MRI1, RPS8, NUP188, NFE2, MAD2L1, MED18, COQ3, RBM39, MRPL37, PPP4R3A, PCOLCE2, CEBPB, DNAJC3, CBFA2T3, MBLAC1, RAB42, C5AR1, TTN, KIF2A, SNTB2, ADH1C, UNK, ZNF300, TFF2, LTV1, IFIT3, DUSP4, MMD, SYNJ2, CAMK2D, PGM3, LRRC58, PDZD9, VTN, GTF2A2, H2BC3, GNPAT, HSPB3, MMP9, BATF, TRIM37, HPCAL1, ITGB1BP1, CR2, CRTAP, RPF1, PRICKLE3, MS4A1, CA2, PPA1, ACSL1, CXXC5, TSLIG3C, MROH1, MARK1, RIGI, CARNS1, MRPS24, NETO2, RIPOR2, DNAAF10, TULP4, VMA22, MAPK10, CMSS1, KIF11, GCNT1, GDE1, ZNF799, PBX3, RETREG1, RAD51AP1, CNTN2, IMMP2L, MYO9B, SPC24, GBP2, ZNF521, KCNH1, DFFA, FAM241B, PAIP1, KRT79, TMEM59, HIF3A, GATAD2B, BAG5, NDUFS3, SEC61G, TPD52, CDC25A, TCTA, PRAG1, LRRN3, TNNT2, AADACL2, RBM14, RRM2B, EZH2, CMPK2, MRPL45
